Source: Rummagene, which extracts columns of genes from supplementary tables. Genes are given as human symbols even where the study used another organism, and not in the table's order.

Genes (7): ARTN BCL2A1 CASP12 HSPA6 ID1 IL36G LCN1
Column: Table1.DOCX-0-Table_S1_Multivariate_Cox_regression_analysis_of_the_six_genes
Caption: Click here for additional data file

Paper: PMC9701826
